Source: Rummagene, which extracts columns of genes from supplementary tables. Genes are given as human symbols even where the study used another organism, and not in the table's order.

Genes (23): TRIM24 SPECC1 NIN TPM3 CCDC88C MYO18A PRKG2 FGFR1OP2 WDR48 GOLGA4 RABEP1 KIF5B CNTRL ETV6 CDK5RAP2 GIT2 PDE4DIP NDE1 TP53BP1 CAPRIN1 BCR STRN HIP1
Column: v1.xml-Table_3-Chromosome

Paper: PMC4452117
